Paper: PMC9873981 (part 14 of 20)
Gene lists read by software from the paper's tables and supplementary files (Rummagene). Names were converted to human gene symbols, whatever the organism studied; row order is not kept.

Column: mmc4.xlsx-BrM_Val15-Hugo_Symbol
Genes (1323): A2M, AADAC, AAK1, AASDH, ABCA12, ABCA6, ABCB11, ABCB5, ABCC1, ABCC6, ABCC8, ABLIM3, ABR, ABTB3, ACACA, ACACB, ACAD11, ACAP2, ACE2, ACIN1, ACOT7, ACOX2, ACSL1, ACSL3, ACSM3, ACSS2, ACTB, ACTC1, ACTN2, ACVR1B, ADAM28, ADAM33, ADAMTS12, ADAMTS13, ADAMTS16, ADAMTS18, ADAMTS19, ADAMTS20, ADAMTS5, ADAMTSL1, ADAMTSL5, ADCY2, ADCYAP1R1, ADGRB1, ADGRB3, ADGRL2, ADGRL3, ADIPOR2, AFDN, AFF2, AFF3, AFG2A, AGAP1, AGAP2, AGBL1, AGBL2, AHNAK, AKAP10, AKAP13, ALCAM, ALDH1A2, ALDH1L2, ALG1, ALG1L2, ALG3, ALG5, ALPK1, ALS2, AMBN, AMTN, AMY1A, AMY2B, ANAPC10, ANAPC13, ANAPC2, ANGPTL4, ANKK1, ANKRD1, ANKRD17, ANKRD27, ANKRD36C, ANKRD45, ANKRD50, ANKRD65, ANKRD7, ANTXRL, ANXA13, ANXA3, AP1G1, APBB1IP, APOB, APOD, APOLD1, ARAP2, ARFGAP1, ARFGEF3, ARGFX, ARHGAP12, ARHGAP23, ARHGAP30, ARHGAP40, ARHGAP42, ARHGEF11, ARHGEF2, ARHGEF33, ARHGEF6, ARID1A, ARID4B, ARIH2, ARMC10, ARPC2, ARPC4-TTLL3, AS3MT, ASIC2, ASPM, ASTN2, ATAD3A, ATG16L2, ATG2A, ATM, ATP10D, ATP2C1, ATP5MF, ATP6V1H, ATR, ATXN7L1, ATXN7L3, AUP1, AZGP1, B3GALT5, B3GNT9, B4GALNT3, BAIAP2L1, BCKDHB, BCL6, BCL7A, BCO1, BEND2, BEST1, BFSP2, BIN3, BIRC6, BKGD, BLTP2, BLTP3A, BLVRA, BOD1L1, BPIFB1, BPIFB2, BPTF, BRCA1, BRCA2, BRD2, BTD, BTN2A2, C16orf96, C2orf80, CA10, CABCOCO1, CABLES1, CACNB4, CAMK2A, CAMTA1, CAND2, CAPN10, CAPN3, CARD11, CARMIL3, CASR, CAST, CASZ1, CATIP, CBFA2T2, CBLN4, CC2D2A, CCDC14, CCDC149, CCDC172, CCDC39, CCDC40, CCDC50, CCDC77, CCND1, CCNG1, CCT3, CD1B, CD209, CD300H, CD300LB, CD320, CD55, CDC20, CDC42, CDC42BPA, CDC73, CDH12, CDH15, CDHR2, CDK5, CDK5RAP3, CDKL2, CDKL3, CDNF, CDON, CELA1, CELF2, CELSR3, CEMIP, CENPF, CEP170, CEP170B, CEP19, CEP350, CEP57, CERCAM, CES1, CFAP20DC, CFAP410, CFAP44, CFAP46, CFAP47, CFAP57, CFAP70, CFHR3, CFHR5, CFTR, CGB8, CHD1, CHD7, CHD8, CHORDC1, CIB1, CIMIP5, CKB, CKMT1B, CLCNKA, CLDN34, CLPB, CLPS, CLSTN2, CLTCL1, CNGB1, CNGB3, CNOT3, CNPY3, CNR1, CNTN3, CNTNAP2, COIL, COL11A2, COL12A1, COL13A1, COL14A1, COL16A1, COL18A1, COL19A1, COL1A2, COL22A1, COL25A1, COL4A4, COL4A5, COL4A6, COL5A1, COL6A2, COL6A3, COL6A5, COL6A6, COL9A1, COPA, COPG1, COX11, CPD, CPNE5, CPNE6, CPOX, CPS1, CPSF1, CPSF3, CPSF6, CPT1A, CPZ, CREB5, CREBRF, CRHBP, CRISP3, CRISPLD1, CROCC, CRY2, CRYBB1, CRYGD, CSF1R, CSF2RB, CSMD2, CSMD3, CSNK1D, CSNK1E, CSNK1G3, CSTB, CT83, CTNNA2, CTNND1, CTSF, CTSO, CUL4A, CUL5, CUL7, CUL9, CUX2, CXCL16, CXXC1, CYB5A, CYP4F2, DAB1, DAPP1, DAZAP1, DBT, DCAF4L2, DCAF8, DCDC1, DCHS1, DCHS2, DCK, DCSTAMP, DCX, DDB1, DDX39B, DDX56, DEFB126, DEK, DENND1C, DGKB, DHX36, DHX57, DHX9, DIAPH3, DIMT1, DIXDC1, DLEC1, DLG1, DLG2, DLGAP5, DLL4, DLX1, DMGDH, DMWD, DNAH10, DNAH11, DNAH17, DNAH7, DNAH9, DNAI4, DNAI7, DNAJA3, DNAJB11, DNAJC11, DNAJC13, DNM1L, DOCK10, DOCK2, DOCK7, DPAGT1, DPM2, DPP10, DPPA2, DPT, DRC3, DRICH1, DSCAM, DST, DUXA, DYNC2H1, EBF1, EBI3, ECEL1, ECHDC2, ECPAS, EDARADD, EEA1, EEF1A1, EEF1B2, EFEMP1, EGFR, EHHADH, EHMT1, EIF2A, EIF3H, EIF4G3, EIF5B, EIF6, ELAPOR1, ELMO1, ELP2, EMB, EME1, ENAH, EPB41L1, EPB41L5, EPC1, EPG5, EPHA10, EPHA3, EPHA4, EPHB3, EPRS1, EPS8L1, ERAP2, ERBB3, ERBB4, ERLIN2, ERN2, ERV3-1, ESR2, ESRP2, EXOC7, EXT2, EYS, FAM110B, FAM135B, FAM13A, FAM151B, FAM169A, FAM171A2, FAM178B, FAM185A, FAM237A, FAM47A, FAM76A, FBLL1, FBLN2, FBXL20, FBXO31, FBXO33, FCGBP, FCRL1, FER1L5, FER1L6, FEZF2, FGF14, FGF3, FGFBP1, FHIP1A, FIGNL1, FIP1L1, FKBP10, FKBP7, FLG, FLG2, FLNA, FLT4, FLVCR1, FMN1, FN1, FN3KRP, FNDC1, FNTA, FOXC2, FOXD1, FOXL2, FOXRED1, FPGT, FRMD7, FRMPD3, FRMPD4, FRYL, FSCB, FTH1, FUCA1, FZR1, G2E3, GABBR2, GABRB1, GALNT17, GALNT2, GALNT9, GARIN3, GAS2L3, GBE1, GCC2, GCN1, GCSH, GFAP, GFRA2, GIMAP1-GIMAP5, GIMAP4, GINS2, GJA10, GJD3, GLMP, GLRA2, GLT1D1, GLYATL3, GNA12, GNAS, GNB1L, GOLGA1, GOLGA4, GORAB, GP6, GPANK1, GPCPD1, GPD2, GPI, GPR27, GPX4, GRAMD1B, GREM2, GRHL3, GRID1, GRIN2B, GRIN2C, GRK2, GRPEL2, GRXCR1, GRXCR2, GSDMB, GTF2I, GTF3C2, GTPBP2, GTSE1, GUCY2F, GULP1, GVQW3, GYG2, H3-5, H3C8, H4C2, HACL1, HAUS4, HAUS5, HCK, HCN3, HDAC11, HDDC3, HELB, HERC1, HHAT, HIBADH, HIP1, HK1, HLA-E, HMCN1, HMGA2, HMGCL, HMGXB3, HOMER1, HOOK3, HOXA9, HPS4, HSD17B7, HSD3B7, HSPA9, HSPB8, HTR3B, ICA1, ICAM1, ICE2, IDS, IFT20, IK, IL12B, IL16, IL18RAP, IL40, ILDR1, ING4, INPP5B, INSR, IP6K2, IPO4, IQCJ, IREB2, IRF7, ISG15, ITGB5, ITIH2, ITIH6, ITPR2, ITPRID1, IVL, IWS1, JADE3, JMJD4, KANSL1, KANSL2, KAT5, KBTBD6, KCNB1, KCNG1, KCNH4, KCNK2, KCNK6, KCNMB2, KDM2A, KDM5C, KDM7A, KDR, KIAA0040, KIAA1210, KIF14, KIF1A, KIF20A, KIF4A, KIR3DL1, KLB, KLHL26, KLHL6, KLK12, KLLN, KMT2B, KNG1, KPNA6, KRT18, KRT77, KRT84, KRTAP25-1, KSR1, KTN1, L3MBTL1, LAMA3, LAMA5, LAMB2, LARGE1, LCE1B, LCE1E, LCLAT1, LIG4, LILRB3, LIMCH1, LIPT1, LMBRD1, LMTK2, LOC100533997, LONP1, LPA, LPP, LRCH3, LRCH4, LRIG2, LRP1, LRP2, LRPPRC, LRRC1, LRRC7, LRRC9, LRRIQ1, LRRK1, LRRN1, LRRTM4, LSM14A, LSMEM1, LTBP4, LTO1, LUC7L3, LY6E, LY9, LYPD2, LYPD6, LYVE1, MAB21L4, MACF1, MAGED2, MAGI1, MALRD1, MAP1B, MAP2, MAP2K1, MAPK14, MAPKBP1, MAST4, MBD1, MBD6, MCF2L, MCM4, MCPH1, MECR, MED16, MED30, MEGF8, MEGF9, MEI1, MEIS3, MFSD11, MGA, MGAT4C, MGRN1, MIB1, MIB2, MIER2, MLKL, MNDA, MOB1A, MORF4L1, MPP2, MPZL3, MRE11, MROH2B, MROH5, MROH6, MROH7, MRPL1, MRPS28, MRS2, MSH4, MST1R, MT-CO1, MT-CYB, MT-ND1, MT-ND4, MTARC1, MTFMT, MTMR1, MTMR11, MTMR3, MTMR4, MUC12, MUC16, MUC17, MUC19, MUC22, MUC5B, MUCL1, MXRA8, MYH11, MYH13, MYH15, MYH4, MYH6, MYH7B, MYH8, MYLK, MYO15B, MYO1B, MYO1H, MYOM2, MYRFL, MYRIP, NAA20, NAAA, NALCN, NBEA, NBPF1, NBPF12, NBPF15, NBPF19, NBPF26, NCKAP5, NCOR2, NDN, NDRG1, NDRG2, NDST4, NDUFA12, NDUFB2, NDUFB5, NDUFS8, NEB, NEDD9, NEK1, NEU4, NF1, NFAT5, NFKBID, NFX1, NIBAN2, NIPBL, NLRC5, NLRP13, NLRP3, NLRP4, NOL4, NOMO1, NOS3, NPC1, NPHP3, NPL, NR5A2, NRG3, NRG4, NRL, NRXN1, NSUN2, NT5C3A, NUP160, NUP62CL, NUP93, NUPR2, NVL, OBSCN, ODAD3, ODF2, ODF4, OGA, OLFML2A, OPA1, OPLAH, OR10K1, OR14A16, OR1S1, OR1S2, OR2V1, OR4A15, OR4D10, OR4K1, OR4K3, OR4N2, OR5K3, OR8B2, OR8J3, ORC2, OSBPL7, OSMR, OSTF1, OTC, OTUD7B, OTULIN, P3H1, PADI1, PAICS, PAK2, PALB2, PALD1, PANX3, PARD3B, PARK7, PARN, PARP14, PARP4, PARP8, PATJ, PAX1, PAX4, PBXIP1, PCDH15, PCDH19, PCDH7, PCDHGA1, PCLO, PDE10A, PDE11A, PDE3A, PDE3B, PDE4B, PDE6C, PDP2, PDS5A, PDXDC1, PDZD2, PDZRN4, PEG3, PER2, PER3, PEX10, PEX5L, PFKFB1, PGAP6, PGBD1, PGRMC1, PHAF1, PHF10, PHTF2, PI4K2A, PICK1, PIF1, PIGR, PIK3C2G, PIK3CB, PIK3R1, PIP4K2A, PIWIL4, PKD1L2, PKD1L3, PKHD1L1, PKLR, PKP2, PKP3, PLA2G2A, PLA2G4C, PLA2G4F, PLCB4, PLCG2, PLCH1, PLEC, PLEKHA8, PLEKHM2, PLIN1, PLXNB3, PMP2, PNKD, PNLIPRP2, PNP, PODN, POLDIP3, POLRMT, POM121, POT1, PPARA, PPFIA4, PPIL6, PPIP5K2, PPP1R12B, PPP1R12C, PPP1R1C, PPP1R9A, PPP2R2A, PPP2R5B, PRAMEF9, PRC1, PRDM15, PRDM16, PREX2, PRG4, PRICKLE2, PRIMPOL, PRKCA, PRRC2B, PRSS3, PRUNE2, PSG2, PSG4, PSMD7, PTBP1, PTDSS2, PTGFRN, PTGIS, PTK7, PTP4A2, PTPN4, PTPRC, PTPRE, PTPRM, PTPRN2, PTPRQ, PTPRS, PWWP3B, PXDNL, PYROXD1, QTRT1, RAB39A, RAB4A, RAB5C, RABGAP1L, RAD51AP2, RAD51B, RAP1GDS1, RARS2, RASAL2, RASGEF1C, RBBP7, RBM15B, RBM23, RBM25, RBM28, RBPMS2, RCBTB2, RCC2, REC8, RFTN2, RGL1, RGS7, RGSL1, RIMKLA, RIMS2, RNASE3, RNF10, RNF123, RNF214, RNF40, RNPEP, RNPEPL1, ROBO1, ROR1, ROS1, RPN1, RPS10-NUDT3, RPS6KA2, RPTOR, RRM2B, RSBN1, RSBN1L, RSPO2, RTEL1, RTP2, RUFY1, RUNDC1, RUNX1T1, RUSC2, RYR2, RYR3, S100A1, S100A16, S1PR5, SAGE1, SALL1, SAMD7, SATB1, SBF2, SBNO2, SCAF4, SCAP, SCFD1, SCN10A, SCN11A, SCO2, SCPEP1, SCRIB, SCTR, SDK1, SDR42E2, SEC14L5, SEC23B, SEMA3C, SEMA3D, SEMA4C, SEMA4F, SEMA6C, SEMG1, SEPTIN14, SERPINI1, SETX, SFPQ, SFRP4, SFTPB, SGTA, SH3PXD2A, SH3RF3, SH3TC1, SHC1, SHROOM2, SIGLEC6, SIGMAR1, SIRPB1, SKIC8, SKOR2, SLC10A7, SLC12A5, SLC13A1, SLC16A2, SLC17A6, SLC19A3, SLC22A14, SLC22A17, SLC25A18, SLC25A25, SLC25A41, SLC25A46, SLC26A7, SLC2A12, SLC30A9, SLC37A4, SLC38A4, SLC40A1, SLC44A1, SLC4A3, SLC4A8, SLC52A3, SLC5A6, SLC67A2, SLC6A12, SLC6A7, SLC8B1, SLC9A8, SLC9C2, SLCO1C1, SLCO4C1, SLF1, SLFN11, SLFN13, SLTM, SLX4, SLX4IP, SMAD1, SMAD2, SMC1B, SMG7, SMG9, SMIM19, SMIM23, SNRPC, SNTG2, SNX22, SNX31, SNX6, SNX8, SOCS5, SOD1, SOWAHB, SPACA1, SPAG1, SPANXB1, SPATA31C1, SPATA31D1, SPDYE3, SPIN4, SPIRE1, SPMAP2L, SPMIP6, SPOCK1, SPON1, SPPL2B, SPTA1, SRP72, SRPRA, SSUH2, ST6GAL2, STAT4, STEAP1, STK11, STK16, STK33, STRC, STRIP1, STRIP2, STRN4, STX18, SUCNR1, SUCO, SULT6B1, SUPT20HL2, SUPT3H, SURF2, SV2C, SVIL, SYN1, SYNE1, SYT12, SYT5, SYT7, SYTL5, TAF1B, TAF1D, TAF4, TAFA2, TAOK1, TAP1, TAPT1, TARBP1, TARBP2, TARS1, TAS1R3, TAS2R31, TBCE, TBCEL, TBL2, TCEAL4, TCP1, TDRD9, TECPR2, TENM4, TENT4A, TEX2, TFAP2A, TFE3, TG, TGFBR2, TGM2, THADA, THAP2, THEMIS, THOC2, THSD7A, TIAM2, TIGD3, TIMMDC1, TK1, TM2D3, TMC3, TMC6, TMEM117, TMEM131, TMEM132B, TMEM132D, TMEM169, TMEM231, TMEM240, TMEM25, TMEM259, TMEM52B, TMEM59L, TMEM63A, TMOD4, TMPRSS7, TNFRSF19, TNFRSF8, TNK2, TNN, TNRC18, TNS1, TNS4, TP53, TP63, TPBGL, TPD52L2, TPM4, TPP2, TPR, TPTE, TRAF2, TRANK1, TRAPPC9, TRIM46, TRIM67, TRIM73, TRIOBP, TRIP13, TRIP4, TSC2, TSNARE1, TSPOAP1, TTC21A, TTC24, TTLL13, TTN, TTYH3, TUBA1B, TUBGCP6, TULP3, TYRP1, TYW1B, TYW2, UBA1, UBA5, UBAP1, UBE2W, UBE4A, UBR3, UBXN11, UCHL3, UFSP2, UGT1A7, UGT2B4, UNC13B, UNC5B, UNC5D, UNC79, USF3, USH1C, USH2A, USP13, USP25, USP29, USP34, USP53, UTP15, UTP20, UTP23, UTP6, VAPA, VAT1L, VAV2, VCAM1, VCAN, VEPH1, VEZT, VGLL4, VIRMA, VPS13A, VPS13B, VPS13C, VPS13D, VPS33A, VPS45, VPS8, VSTM1, VWA2, VWA3A, VWA3B, VWA5A, VWA5B1, VWA7, WASF1, WDPCP, WDR1, WDR11, WDR3, WDR4, WDR70, WNK1, WNT6, WWC1, XIRP2, XKR4, XPO5, XPO7, XPR1, YIF1A, YY1AP1, ZAR1, ZBTB7B, ZC3H8, ZDBF2, ZFAND1, ZFAT, ZFHX3, ZFHX4, ZFP37, ZFPM2, ZFYVE9, ZKSCAN7, ZMAT1, ZMAT4, ZMYM4, ZNF143, ZNF251, ZNF253, ZNF300, ZNF462, ZNF479, ZNF506, ZNF518B, ZNF521, ZNF559, ZNF575, ZNF605, ZNF611, ZNF75A, ZNF761, ZNF768, ZNF84, ZNF841, ZNF846, ZNF852, ZNF888, ZZEF1

Column: mmc4.xlsx-BrM_Val16-Hugo_Symbol
Genes (889): AADACL2, AADACL3, ABCA2, ABI3BP, ABO, ABTB2, ACAT2, ACOD1, ACSL1, ACTG2, ACTL8, ACVR2A, ADAM2, ADAMTS1, ADAMTS18, ADAMTS20, ADAP1, ADCK2, ADGRA3, ADGRB3, ADGRE2, ADGRG6, ADGRG7, ADGRL2, ADGRL4, ADHFE1, ADRA2C, AEBP1, AFDN, AFF3, AFG1L, AFP, AGBL1, AGXT, AHNAK2, AKR1C4, AMER2, AMPD1, AMPH, ANAPC4, ANHX, ANK1, ANK3, ANKDD1A, ANKMY2, ANKRD18A, ANKRD28, ANKRD33, ANKRD63, ANPEP, ANTXRL, ANXA10, AP1B1, APC, APOBEC3B, AQP10, ARHGAP15, ARHGAP20, ARHGAP21, ARHGAP31, ARHGAP5, ARHGEF26, ARHGEF38, ARHGEF4, ARL11, ARL6IP6, ARMC9, ASB3, ASIC1, ASIC4, ASL, ASTN1, ASTN2, ATAD3A, ATM, ATP10A, ATP13A5, ATP1A2, ATP1B2, ATP23, ATP4A, ATP5MG, ATP6V1H, ATP8A2, ATRN, AZU1, B4GALNT1, BFSP2, BKGD, BLTP2, BLTP3B, BRCA2, BRME1, BRWD3, BTBD7, C1RL, C1orf52, C22orf42, C2CD3, C4B, C6orf15, C7, C7orf33, CA11, CABS1, CACNA1E, CACNA1H, CACNA2D3, CACNB2, CALCB, CALCOCO1, CAMK1D, CASQ2, CBL, CBLN2, CCDC18, CCER1, CCND1, CCT8L2, CCZ1, CD200, CD53, CD6, CDC42SE1, CDH13, CDH6, CDH8, CDK19, CECR2, CELF2, CELSR2, CEP112, CEP350, CEP83, CHD6, CHD7, CHI3L2, CHRDL2, CHRM2, CHST14, CIB4, CIDEA, CILP2, CIMIP2B, CIT, CLBA1, CLCN5, CLCNKA, CLEC4M, CLIC6, CLINT1, CLK3, CLN6, CLVS2, CMTM3, CNGB3, CNTN6, CNTNAP2, CNTNAP4, CNTNAP5, COG1, COL11A1, COL1A2, COL22A1, COL27A1, COL4A4, COL6A2, COL6A3, COL6A5, COPS6, CORO2B, CPA1, CPEB2, CPS1, CPXCR1, CR2, CRACD, CREB3L4, CRIPTO3, CSMD1, CSMD3, CSRNP3, CTIF, CTR9, CUBN, CUL2, CUX1, CWH43, CXorf66, CYLD, CYP11B2, DAAM1, DCAF8L2, DCC, DDAH2, DDX4, DDX60L, DECR1, DENND2C, DEPP1, DGKB, DGKK, DGKZ, DICER1, DLG5, DLK1, DMD, DMXL1, DNAAF4, DNAH10, DNAH3, DNAH5, DNAH8, DNAJC25, DOCK2, DOP1B, DPF3, DPP6, DPPA4, DPPA5, DRAM1, DRC4, DRD5, DROSHA, DSCAML1, DSEL, DTL, DYDC1, DYSF, E2F6, ECT2, EEA1, EIF2D, EIF2S3, EIF3B, EIF3L, EIF5B, ELMO1, ENAM, ENGASE, ENOSF1, EP400, EPB41L1, EPC1, EPHA3, EPHA5, EPHA6, ERBB4, ERICH3, ERLEC1, ERMARD, ERVW-1, ESPNL, EVC2, EYS, EZH2, F5, F9, FABP4, FAM135A, FAM135B, FAM47C, FANCM, FASTKD2, FAT1, FAT4, FAXC, FBN2, FBN3, FBXW4, FBXW5, FCAMR, FCRL2, FGD6, FHOD3, FIBP, FIRRM, FLACC1, FLG, FNDC1, FNDC3A, FOXA1, FOXE3, FOXG1, FOXK1, FOXM1, FRMPD2, FRY, FSCN3, FSD2, FYTTD1, FZD3, GAB2, GABRR1, GABRR2, GALNT4, GARIN1A, GATA2, GBF1, GBP5, GCG, GCGR, GCK, GCSAML, GDA, GDF15, GEMIN5, GGTLC2, GHSR, GJA8, GK2, GLB1L, GLB1L2, GLRB, GNAO1, GOLM2, GOLPH3, GON4L, GPM6A, GPR142, GPR21, GPR78, GPRC5C, GREM1, GRHL1, GRIA2, GRIK1, GRIN2B, GRK2, GRK7, GRPEL2, GSDMD, GTPBP4, H2AP, H3-7, H3C12, HAGHL, HBS1L, HCN1, HEATR1, HECTD3, HEG1, HELZ2, HEMK2, HGD, HIGD2B, HNRNPA1, HOOK1, HOXA11, HS3ST5, HSD17B2, HSP90B1, HSPG2, ICE1, IFNA5, IFT172, IGF1R, IGF2BP2, IL27, IL3RA, INCENP, ING3, INPP4A, INPP5D, INTS1, IPO9, IQSEC1, IQSEC3, IRF4, IRX1, ISYNA1, ITGAL, ITPR3, IVD, JOSD2, JPH3, KCNH7, KCNJ3, KCNT2, KCTD3, KDM4C, KDM4E, KDM5C, KDR, KIAA1549, KIF13B, KIF18B, KIF1A, KIF23, KIF6, KLHL36, KLHL7, KMT2B, KMT2C, KPNA7, KRT14, KRT23, KRT4, LAD1, LAMA2, LAMB3, LBP, LGALSL, LIG1, LIG3, LINGO2, LIPH, LMAN1L, LMBRD2, LONRF3, LRIT1, LRP1B, LRP2, LRRC37A3, LRRC63, LRRC7, LRRK2, LSAMP, LTV1, LUM, LY6G6F, LYPD8, MAGEB5, MAGEB6, MAN1A1, MAN2A1, MAOA, MAP1LC3B, MAPK14, MAPRE3, MB21D2, MBD4, MBOAT1, MCF2, MED12L, MED25, MEF2C, METTL17, MFAP5, MGAT5B, MGST2, MIB1, MKS1, MLH1, MOCS2, MORC1, MPRIP, MROH2B, MROH6, MRPL18, MRPS35, MRPS5, MT-ND5, MTBP, MTMR12, MTNR1A, MTNR1B, MTPAP, MTSS1, MTX3, MUC1, MUC12, MUC16, MUC17, MUC19, MUC3A, MUC5AC, MYF6, MYH11, MYH2, MYO10, MYO16, MYO1D, MYO5C, MYO9A, MYOM2, MYRFL, NADSYN1, NBPF14, NBPF3, NBPF9, NCAM1, NCBP1, NCKAP5, NCOR2, NCSTN, NDUFAF6, NDUFB5, NEDD4, NEDD8, NELL1, NEMP2, NEO1, NEU2, NIBAN2, NIM1K, NKD2, NKX1-1, NLGN1, NLRP13, NLRP14, NLRP2, NLRP5, NOC4L, NOX5, NPR1, NPR3, NPRL3, NRAP, NRCAM, NRIP3, NRP2, NSMCE1, NSRP1, NUDT15, NUP205, NUP214, NWD2, OBSCN, ODAD2, OGDH, OR10G8, OR10Q1, OR10T2, OR13G1, OR1M1, OR2H2, OR4E2, OR4N2, OR4Q3, OR51S1, OR5AC2, OR8D4, OR8G3, OR8G5, OSGIN1, OSTM1, OTOF, P2RY11, P2RY13, PAQR5, PARD3, PARP15, PATJ, PCDHA8, PCDHB12, PCDHB8, PCDHGA6, PCDHGB2, PCDHGB5, PCNT, PCSK2, PCSK6, PDCL3, PDE10A, PDE1A, PDE1C, PDE2A, PDGFRB, PDILT, PDPR, PDX1, PDZD2, PEPD, PER1, PEX5L, PGBD2, PGK1, PHACTR1, PHEX, PHF21B, PHLDA1, PIP4P2, PITPNC1, PKD1, PKP4, PLG, PLOD2, PLXNA4, PMEL, PNISR, PNO1, PNPLA6, PNPO, PODN, POGLUT1, POLA1, POLR2B, POM121L12, PON3, POTEB3, POTEF, POTEG, POTEH, PPFIA1, PPFIA2, PPP1R10, PPP6R3, PRDX4, PRELID3A, PREX2, PRKCG, PRKDC, PRKN, PROKR2, PRSS35, PSMC2, PTDSS1, PTGDS, PTPRH, PTPRQ, PTPRS, PTPRZ1, PUS7, PXK, PXMP4, QRICH2, RAB18, RAB27A, RAB3GAP1, RABL6, RACGAP1, RALGAPA2, RAN, RANBP17, RAP1GAP, RAP1GAP2, RAPGEF2, RBFOX1, RBM39, RBM4, RBM46, RBMXL2, RCOR2, REG1B, REV1, RFC1, RFTN1, RFX3, RGS6, RIIAD1, RIMKLB, RIMS1, RMDN3, RNF114, RNF167, RNF17, RNF216, RNF34, ROCK2, ROPN1, ROS1, RPE65, RPS6KA3, RPS6KB2, RRAS2, RRM1, RSPH4A, RTL5, RYR1, RYR2, RYR3, S100A7A, SACS, SAGE1, SAMD9L, SCLY, SCN10A, SCN2A, SCN4A, SCN5A, SEC31A, SEMA6A, SENP5, SENP7, SEPTIN14, SEPTIN4, SERGEF, SERPINB8, SF3B2, SFMBT1, SGCZ, SH2D3A, SH3PXD2B, SHPK, SIM1, SKOR2, SLAMF7, SLC12A2, SLC12A5, SLC17A6, SLC17A8, SLC1A7, SLC24A2, SLC25A48, SLC35D4, SLC35F1, SLC36A3, SLC38A4, SLC39A11, SLC39A14, SLC4A10, SLC4A2, SLC52A2, SLC6A13, SLC6A17, SLC7A13, SLC7A6, SLC7A9, SLC8A1, SLC9A9, SLC9D1, SLCO1B1, SLCO1B3, SLIT3, SMAD9, SMAP2, SMARCA4, SMARCC1, SMG8, SMYD3, SND1, SNX19, SORCS3, SOX2, SP140, SP9, SPATA2, SPATA4, SPDYE6, SPECC1, SPIN1, SPIRE2, SPP2, SPPL2B, SPSB4, SPTA1, SRCAP, SRCIN1, SRGAP1, SRMS, SRPRB, SRRM2, SSTR3, SSU72L4, SSX2IP, ST6GALNAC3, STAB2, STAT5B, STK11, STRN3, STX1B, STXBP2, SUGP1, SV2C, SVEP1, SVIL, SYCP1, SYMPK, SYNE1, SYT4, SZT2, TAB1, TACC1, TADA2A, TAF9B, TAGLN2, TANC1, TANK, TARS3, TASOR2, TATDN2, TBC1D5, TBL3, TCHHL1, TDRD7, TEN1, TFAP2B, TFG, THG1L, THSD4, TKTL2, TLE1, TMEM131, TMEM132C, TMEM213, TMEM215, TMEM231, TMEM255A, TMEM38B, TMEM62, TMEM67, TMOD1, TNFSF14, TNK2, TOGARAM1, TP53, TP53BP1, TPPP, TRIM16, TRIM40, TRIM46, TRIP11, TRIP13, TRIT1, TRMT11, TRO, TRPC4, TSC2, TSEN15, TTN, TUBAL3, TUT4, TYW1B, UBC, UBR5, UCHL5, UGT2B11, UGT3A1, UNC45B, UNC5B, UNC5C, USF3, USH2A, USP14, USP24, USP39, USP54, UTP20, UVSSA, VANGL2, VARS1, VPS53, VPS54, VSTM5, VWA3B, VWA5B1, VWF, WARS1, WDFY4, WDR25, WDR27, WDR33, WDR48, WDR49, WDR72, WFS1, WHRN, WWC2, WWC3, XIRP2, ZAP70, ZBBX, ZBTB46, ZC3H11B, ZC3HC1, ZCWPW1, ZDHHC14, ZEB2, ZFHX3, ZFHX4, ZFP82, ZFYVE1, ZFYVE16, ZIC4, ZNF208, ZNF311, ZNF329, ZNF350, ZNF398, ZNF467, ZNF479, ZNF483, ZNF506, ZNF511, ZNF572, ZNF608, ZNF630, ZNF676, ZNF705A, ZNF729, ZNF735, ZNF737, ZNF772, ZNF841, ZNF98, ZNFX1, ZP4, ZSCAN20

Column: mmc4.xlsx-BrM_Val17-Hugo_Symbol
Genes (1264): AASDHPPT, ABCA10, ABCA13, ABCB5, ABCB8, ABCC6, ABI3BP, ACACB, ACAN, ACE2, ACOX2, ACP4, ACSL4, ACSL6, ACSM2A, ACTL6A, ACTN4, ADAM19, ADAMTS16, ADAMTS18, ADAMTS19, ADAMTS20, ADAMTSL3, ADCY6, ADCY8, ADGB, ADGRB1, ADGRB2, ADGRB3, ADGRL3, ADGRL4, ADGRV1, ADH1A, ADH7, ADPRHL1, AFDN, AGAP3, AGK, AGO2, AGT, AGXT, AHDC1, AHI1, AHNAK, AK5, AK6, AKAP17A, ALDH16A1, ALDH1A1, ALDH1A2, ALDH8A1, ALPI, ANAPC11, ANGPTL5, ANHX, ANK2, ANKDD1A, ANKRD18A, ANKRD30B, ANKRD36, ANO1, ANO8, ANTXR2, ANXA10, AOC1, AOX1, AP1B1, APAF1, APOB, APOBEC3C, APOBEC3H, ARAP2, ARHGAP8, ARHGAP9, ARHGEF1, ARHGEF9, ARMC3, ARPP21, ARRB1, ARSG, ASB3, ASCL1, ASIC2, ASMT, ASTN2, ASXL3, ATAD3A, ATP10D, ATP11A, ATP13A2, ATP1A4, ATP2B4, ATP4A, ATP6V0D2, ATP6V1C1, ATP7B, ATPSCKMT, AXDND1, BABAM2, BCAS3, BCKDHB, BCL11B, BCLAF1, BCLAF1P2, BCO1, BEND6, BIRC7, BLTP2, BMP2K, BMP8B, BMS1, BNC2, BNIP1, BNIP3, BPIFB4, BRAF, BRINP3, BTAF1, BTBD16, C10orf67, C11orf24, C12orf56, C1QA, C1QTNF3, C1R, C1S, C1orf50, C4B, C4orf51, C5, C8orf74, CA10, CA6, CACNA1C, CACNA1E, CACNA1G, CACNA1I, CACNA1S, CACNA2D1, CACNA2D4, CACNG4, CAMK2A, CAMK2D, CAMTA1, CAP2, CAPN14, CAPN5, CARMIL1, CASP12, CASP4, CASQ2, CATSPERG, CATSPERT, CAV2, CAV3, CBLL1, CBY2, CCDC171, CCDC178, CCDC69, CCDC74A, CCDC8, CCL23, CCL3L1, CCNA1, CCNG2, CCT2, CD109, CD177, CD1A, CD1E, CD40LG, CD79B, CDC27, CDH12, CDH13, CDH18, CDH2, CDH23, CDH6, CDH9, CDK5RAP2, CDON, CEACAM16, CEACAM20, CEACAM5, CEACAM8, CELSR3, CEP170, CEP170B, CEP250, CEP290, CERKL, CERS3, CFAP263, CFAP47, CFAP65, CFAP70, CFAP91, CFAP97D1, CFAP99, CFH, CFHR3, CHCHD4, CHD2, CHD7, CHGB, CHL1, CHRNA9, CHRNB2, CHRNB4, CHRND, CHRNG, CHST6, CHTF18, CIMAP2, CLCA4, CLCN7, CLCNKA, CLCNKB, CLDND1, CLEC12A, CLPP, CLPX, CLSPN, CNBD1, CNTN4, CNTNAP3B, COBL, COBLL1, COG5, COL11A2, COL19A1, COL1A1, COL20A1, COL21A1, COL23A1, COL24A1, COL25A1, COL3A1, COL5A1, COL6A2, COL6A5, COL9A1, COL9A3, COLEC11, CORO2A, CPA5, CPA6, CPLANE1, CPLX1, CPNE4, CPS1, CSF2RA, CSHL1, CSMD1, CSMD2, CSMD3, CSN2, CST2, CSTA, CSTF2, CT45A3, CTNNA2, CTSO, CTTN, CTTNBP2NL, CUBN, CUX1, CWC27, CWH43, CXADR, CYFIP2, CYP19A1, CYP2F1, CYP46A1, CYP4Z1, CYYR1, DAAM2, DACH1, DAZL, DBH, DCDC1, DCHS1, DCTPP1, DDR1, DDX1, DDX11, DDX3X, DECR2, DEFB114, DEPDC1B, DES, DGKB, DHDDS, DHODH, DIDO1, DIS3, DMD, DMKN, DMP1, DMPK, DMTN, DNAH1, DNAH10, DNAH3, DNAH5, DNAH6, DNAH9, DNAI3, DNAJB4, DNAJB6, DNM2, DNM3, DNMT3B, DOCK7, DOK5, DPP10, DRC11, DRC7, DRD3, DRP2, DSC3, DSCAM, DSG3, DSN1, DUSP9, DYNC1I1, DYSF, DYTN, EBF1, EBF4, EBLN1, ECEL1, ECI2, EDIL3, EEF1D, EEF1G, EFCAB11, EFHC1, EFTUD2, EGFL8, EGLN3, ELMO1, ELP5, EML6, ENPEP, EPB41L4A, EPB42, EPCIP, EPHB6, EPN2, EPPK1, ERICH2, ERICH6, ERN2, ESPNL, ESRRA, ESYT2, ETS1, ETV5, EXOC5, EXTL1, EYA2, EYS, EZH1, F10, F11, F5, FAM135B, FAM162B, FAM169A, FAM186B, FAM47A, FAM50B, FAM90A1, FARP2, FAT2, FBLN1, FBLN2, FBXL4, FBXO16, FBXO3, FCGBP, FERD3L, FGFR1OP2, FGG, FHIP1B, FHL2, FIGNL2, FLG2, FLNC, FMNL3, FMO1, FMO4, FMOD, FOXN4, FRAS1, FRY, FSHR, FTMT, FXYD1, G2E3, GAB4, GABBR2, GABRA1, GABRB1, GABRG1, GABRG2, GABRP, GABRQ, GAD2, GAK, GAL3ST3, GALNT17, GALNTL6, GAPVD1, GARIN1A, GAS7, GATA3, GATD1, GBP5, GCFC2, GCNT1, GFOD1, GFRA2, GGCT, GHR, GIMAP6, GJB5, GLB1L3, GLDC, GLI1, GLI4, GLIS3, GLP1R, GLYAT, GLYATL3, GNAS, GOLGA6L2, GPAT2, GPATCH4, GPBP1, GPR101, GPR15, GPR26, GPR88, GPX5, GRHL1, GRIA4, GRIK3, GRIK5, GRM4, GRM5, GSTK1, GSTP1, GTPBP3, GUCY1B1, GYPB, GYPC, H4C7, HACL1, HBB, HCN1, HDAC6, HDAC7, HDAC9, HEATR1, HEATR5A, HEATR9, HECTD1, HECW1, HELQ, HELT, HEPH, HEPHL1, HERC2, HERC3, HGF, HIBADH, HLX, HMBOX1, HNF4A, HRNR, HSD17B6, HSD3B2, HSPA12A, HSPA5, HSPBAP1, HTN1, HTR1F, HTR4, HTR7, HYDIN, HYOU1, IAH1, IARS1, ICOS, IFNGR1, IFT74, IGFBP3, IGFBP5, IGFN1, IGIP, IGSF9B, IKBIP, IKZF1, IL15RA, IL1RN, IL3RA, IL7R, INO80D, INVS, IP6K2, IRF5, ITFG1, ITGA11, ITGA6, ITGAL, ITGB2, ITIH1, ITIH2, IWS1, JAK2, JAM3, JCAD, KALRN, KANSL1, KAT6B, KCNAB2, KCNB2, KCNH2, KCNH5, KCNH7, KCNH8, KCNMA1, KCNN4, KCNQ3, KCNQ5, KCNT1, KCNU1, KCNV2, KCTD11, KCTD15, KDM4A, KDM4E, KDM5A, KDR, KHDRBS3, KIAA1755, KIF13B, KIF14, KIF1A, KIF21B, KIF23, KIF9, KIN, KIR2DL1, KIR2DL4, KIR3DL2, KLF12, KLHDC2, KLHL7, KMT2C, KNL1, KRT1, KRT34, KRT5, KRT6B, KRT6C, KRT77, KRTAP13-2, KRTAP19-5, KRTAP4-7, KRTAP9-3, KSR1, KTN1, LACTB, LAMA1, LAMA2, LAMA3, LAMA4, LAMA5, LAMB4, LCN1, LCN15, LCT, LEPR, LGR5, LHFPL3, LIMS2, LNPEP, LONRF3, LPCAT1, LRBA, LRP1B, LRP2, LRP4, LRRC2, LRRC32, LRRC55, LRRC69, LRRC74B, LSAMP, LY6L, MAGEC1, MAGEC3, MAP1A, MAP1LC3BP1, MAP2K2, MAP2K3, MAP3K20, MAP4K2, MARCHF1, MARCHF11, MARK4, MAS1L, MASP1, MASP2, MAST2, MAST3, MBLAC1, MC2R, MCF2, MCMBP, MDN1, MEF2B, MEGF8, METAP1, METTL9, MFHAS1, MGAM, MGAM2, MILR1, MINAR1, MINDY2, MINDY3, MIPEP, MMAA, MMP26, MMP9, MMRN1, MNDA, MPC1L, MPP3, MPP4, MRC1, MROH1, MROH5, MROH9, MRPL1, MRPL13, MS4A12, MSANTD4, MSC, MSTO1, MTMR14, MTRR, MUC12, MUC16, MUC17, MUC19, MUC2, MUC5B, MXRA5, MYBPH, MYCBP2, MYF5, MYH2, MYH4, MYH8, MYLK3, MYO15A, MYO1H, MYO7A, MYO7B, MYO9A, MYOF, MYT1L, NAA30, NAALADL1, NACAD, NANOG, NAV3, NBAS, NBEAL1, NBPF1, NBPF11, NBPF15, NBPF19, NCK2, NCKAP5, NCOA2, NDST4, NDUFS1, NDUFS2, NEB, NECAB3, NECTIN2, NEGR1, NFASC, NFU1, NFXL1, NGEF, NHSL1, NID2, NINL, NKD2, NKX2-4, NLRC4, NLRP11, NLRP13, NLRP2, NLRP3, NOBOX, NOD1, NOD2, NOL12, NOP56, NOS1, NOS2, NOX3, NPHS2, NPLOC4, NPNT, NPR2, NPY1R, NPY2R, NR1I3, NRCAM, NRP1, NRXN3, NSG2, NTNG2, NTSR1, NUDT18, NUDT2, NUP107, NUSAP1, NUTM2A, NYAP1, OAS1, OBP2B, ODAM, OGDHL, OLFM4, OR10K1, OR10K2, OR13C9, OR13H1, OR2AJ1, OR2L2, OR2M2, OR2M5, OR2M7, OR2T3, OR2T34, OR4A15, OR4A16, OR4K1, OR4N5, OR4X2, OR51A2, OR51E2, OR51L1, OR51V1, OR52A1, OR52B4, OR52R1, OR5AS1, OR5B12, OR5B2, OR5D13, OR5J2, OR6C76, OR8B12, OR8H1, OR8J2, OR8U3, OR9G1, OSR2, OSTC, OTOG, OTOGL, OTULIN, OVCH1, P3H1, P3H3, P4HA3, PACRG, PACS2, PADI1, PADI3, PAEP, PALB2, PAPOLB, PAPPA2, PARD3B, PARP11, PARP8, PARVG, PASK, PCDH10, PCDH15, PCDHA2, PCDHA5, PCDHAC1, PCDHGA7, PCDHGB2, PCF11, PDCD7, PDE10A, PDE11A, PDE1A, PDE3A, PDE4D, PDE6B, PDE8B, PDIA6, PDS5B, PDZD7, PEAR1, PEG3, PEPD, PGC, PGM2, PHF14, PHKA2, PHLDB1, PHOSPHO1, PI15, PIGT, PIK3C2G, PIK3CG, PIK3R6, PIP4K2A, PITPNM1, PKD1L1, PKDREJ, PKHD1, PKHD1L1, PKP4, PLA2G4A, PLA2G4C, PLBD2, PLEKHA2, PLEKHB2, PLG, PLPPR5, PLS3, PLSCR1, PLXDC2, PLXNB1, PMM2, PNLIP, PNLIPRP1, PNMA5, POC1A, POF1B, POFUT3, POLA2, POLE, POLN, POLQ, POLR1A, POLR1F, POTEF, PPFIA4, PPIP5K2, PPME1, PPP3CA, PPP6C, PPP6R3, PPRC1, PPT2, PRAG1, PRAMEF15, PRAMEF18, PRAMEF2, PRDM15, PRDM2, PRDM9, PREX2, PRKACB, PRKCG, PRKD1, PRKG1, PRKN, PRMT2, PRMT9, PROM1, PRR19, PRRC2A, PRSS1, PRSS2, PRSS37, PRUNE2, PSAPL1, PSG5, PSG6, PSG9, PSMC1, PTGES3L-AARSD1, PTGIS, PTPDC1, PTPRD, PTPRF, PTPRH, PTPRN2, PTPRQ, PTPRR, PTPRZ1, PXDN, PXDNL, PYGL, QRFPR, RAB1B, RACK1, RAD51D, RAMP3, RAPGEF1, RAPGEF2, RASGRP2, RASGRP4, RASL11A, RBFOX1, RBM11, RBM43, RDH8, RELN, RET, REV3L, RFPL1, RFTN1, RFX6, RGPD3, RGS19, RGS3, RGS6, RHBDF2, RHCG, RHEX, RICTOR, RILPL2, RIMBP2, RIMS2, RIN3, RNF112, ROBO3, ROBO4, ROR2, RP1L1, RPL10L, RPL14, RPS18, RRP7A, RSF1, RTF2, RUBCNL, RYR2, RYR3, SAA2, SACK1B, SAMD11, SCFD1, SCGB3A1, SCML4, SCN3A, SCN4A, SDCBP2, SDK2, SDS, SEC23B, SECISBP2L, SEMA3E, SERINC5, SETD7, SEZ6, SH2D4B, SH3BP1, SH3RF1, SHC2, SHFL, SHISA9, SHPRH, SIGLEC1, SIGLEC8, SIRPA, SIX1, SLC13A1, SLC17A2, SLC18A1, SLC22A9, SLC24A1, SLC24A4, SLC25A20, SLC25A23, SLC26A4, SLC26A7, SLC2A14, SLC35A3, SLC37A2, SLC38A11, SLC39A2, SLC44A5, SLC4A10, SLC4A7, SLC6A15, SLC6A17, SLC6A19, SLC6A5, SLC6A7, SLC7A11, SLC7A14, SLCO2B1, SLFN14, SLITRK4, SMARCA4, SMG6, SMIM35, SMPD4, SNTG2, SOBP, SORCS3, SORL1, SOS2, SP2, SPACA3, SPAG6, SPATA21, SPATA31A6, SPATA31C1, SPATA31D1, SPDL1, SPDYE3, SPEG, SPIB, SPINK6, SPTA1, SRD5A1, SRD5A2, SREBF1, SRGAP1, SRRT, SSUH2, SSX7, ST6GAL2, STAB2, STAG2, STARD8, STARD9, STAT4, STAU1, STK31, STMN4, STPG2, STRA6, STRA8, STRC, STXBP5, STXBP5L, SUCLG1, SULF1, SULT1C2, SVEP1, SYCP2L, SYK, SYT1, SYT16, SYT4, SYT9, TAF13, TAF1D, TAF3, TARS3, TAS1R2, TAS2R41, TBC1D17, TBC1D20, TBC1D32, TBC1D9, TBKBP1, TBX21, TBX3, TDRD1, TDRD12, TECPR1, TEDC1, TEKT1, TENM3, TEP1, TESPA1, TET3, TEX101, TEX15, TFAP2D, TFB1M, TFPI2, TG, TGFBRAP1, TH, THBS2, TIA1, TIAM1, TINAG, TJP1, TLE4, TLL1, TLL2, TLR4, TM9SF4, TMC1, TMEM121, TMEM135, TMEM151B, TMEM192, TMEM201, TMEM229A, TMEM239, TMEM71, TMPRSS11E, TNC, TNFSF11, TNN, TNS3, TP53, TP53RK, TPO, TPTE, TRABD2A, TRABD2B, TRAF5, TREML1, TRHR, TRIM24, TRIM32, TRIM37, TRIM59, TRIM60, TRIM63, TRIM64B, TRIM9, TRIML1, TRPA1, TRPM1, TRPM2, TRPM5, TRPM7, TRPV4, TSKU, TSPYL5, TTC28, TTC36, TTC6, TTC9, TTN, TWF2, TXNDC15, TYR, TYRO3, TYROBP, UBA6, UBAP2, UBASH3A, UBASH3B, UCP1, UGP2, UGT2A1, UGT2B10, UGT2B4, UGT3A1, UMOD, UMODL1, UNC13C, UNC5C, UNC5D, UNC80, UNKL, UPRT, UROC1, USH1C, USH2A, USP24, USP28, USP9Y, UTRN, VASN, VAT1L, VAV1, VAV3, VCAM1, VEGFC, VIPR2, VIRMA, VNN2, VPS13A, VPS45, VRK1, VTCN1, VWA3B, VWA8, VWC2, VWDE, WASHC5, WDFY3, WDR11, WDR25, WDR35, WDR72, WDR86, WDR87, WFS1, WNK2, WNK3, WNT2, WWC1, XDH, XPO6, XRCC4, XRN2, YTHDC1, ZAN, ZBTB21, ZCCHC10, ZFAND4, ZFAT, ZFC3H1, ZFHX2, ZFHX4, ZFP57, ZFPL1, ZMAT4, ZNF14, ZNF202, ZNF226, ZNF284, ZNF292, ZNF300, ZNF385D, ZNF404, ZNF445, ZNF486, ZNF487, ZNF559, ZNF574, ZNF615, ZNF679, ZNF703, ZNF717, ZNF723, ZNF730, ZNF738, ZNF789, ZNF800, ZNF835, ZNF850, ZNF880, ZPLD1, ZSCAN1, ZSCAN23, ZSWIM2, ZUP1, ZWILCH, ZYG11A
